Source: Rummagene, which extracts columns of genes from supplementary tables. Genes are given as human symbols even where the study used another organism, and not in the table's order.

Genes (17): TFAP2A KRT6C KRT1 EGFR GATA3 KRT6A KRT5 ACTB PPARG KRT13 TP63 KRT16 FOXA1 FABP4 TRIM29 KRT6B KRT14
Column: pone.0237976.s005.docx-0-Genes
Caption: genes along with the catalog number of the primers are listed in supplemental material (**S1 Table**)  List of primers used in the study.(DOCX)  Click here for additional data file

Genes (15): KRT6A KRT5 KRT6C PPARG KRT16 KRT13 TRIM29 KRT14 GATA3 FOXA1 TFAP2A KRT6B KRT1 FABP4 EGFR
Column: pone.0237976.s006.xlsx-Delta_Cts_and_B-actin_Cts-Unnamed_1; pone.0237976.s006.xlsx-Delta_Cts_and_B-actin_Cts-Unnamed_7; pone.0237976.s006.xlsx-Delta_Cts_and_B-actin_Cts-Unnamed_13
Caption: for β-actin and the resulting delta Cts for the target genes are reported in **S2 Table**  β-actin Ct and delta Ct values for genes after 72 hour treatments.(XLSX)  Click here for additional data file

Paper: PMC7444546
